Paper: PMC12214843
Source: Rummagene, which extracts columns of genes from supplementary tables. Genes are given as human symbols even where the study used another organism, and not in the table's order.

Column: 41598_2025_5480_MOESM2_ESM.xlsx-Table_S1-Table_S1_All_PCD_genes
Genes (568): RTKN2, SELENOK, CASP12, CASP1, IL2, MAP3K5, TMEM117, PHLDA3, CAAP1, FEM1B, TFDP1, FNIP2, TGFBR1, TNFRSF10A, TP53BP2, BAG5, ZNF385A, INCA1, PRKCA, TCF7L2, YWHAG, GNAI3, DIDO1, RET, SNAI1, SEPTIN4, BCL2L2, TNFSF12, SIAH1, CUL5, PERP, WDR35, CSNK2A2, PAK5, DAPK3, MDM2, USP47, CD14, SGPP1, AATF, YWHAH, CD3E, FZD9, SNW1, TFPT, RNF186, ATF3, MFF, BCL2L14, GATA1, NOG, DDIAS, CIDEB, SERPINE1, PLSCR3, TMC8, PTEN, BCL10, CTTN, AR, NLE1, STK4, CUL3, RB1, NGFR, CASP4, TGFB1, POLB, PPP1R15A, BMPR1B, VDAC2, TNF, GATA4, ANXA6, JMY, BMP4, SST, GCLM, ERCC6, PPIA, BCL2L1, BDKRB2, ERO1A, FAIM2, TOPORS, PDPK1, ERN2, BIRC6, IL1B, RNF41, CX3CR1, ASAH2, CUL1, PPARD, SLC25A5, SOD2, CASP5, RPS3, IVNS1ABP, EPO, PARK7, ITGA6, IKBKE, GHITM, PAK2, UBB, RIPK1, PDCD6, INS, PELI3, EYA3, TMEM109, AIFM1, ICAM1, SIVA1, PAWR, GPX1, SGPL1, FAF1, CD44, TRAP1, CTSC, UBE2K, NCK2, RAF1, CSF2, YAP1, LGALS3, JUN, TAF9, IFI27L2, ATP5IF1, TNFRSF10B, LY96, STK11, ITGAM, HMGB2, SHH, ZNF622, TAF9B, CHEK2, LTBR, RHOT1, GRINA, CCAR2, MCL1, CDKN2D, RIPK3, RELA, TRIM32, DIABLO, SLC35F6, TRIB3, CASP10, DAP3, PRKDC, PIH1D1, KRT18, ITPRIP, CHAC1, ARMC10, ZC3HC1, MADD, BCLAF1, PPP3R1, DAP, PLAGL2, RRP8, FADD, NDUFA13, MSH6, ELL3, PSMD10, HIP1R, TRIAP1, MAZ, TPT1, DCC, ZNF385B, EPHA2, NOC2L, FGA, HIPK2, JAK2, CYP1B1, TICAM2, CD70, SFN, ZMYND11, PDK1, PDCD10, NMT1, CXCL12, NDUFS3, STRADB, CASP9, MELK, CRIP1, TP53, FBXW7, TM2D1, CREB3L1, FASLG, CYLD, RFFL, DAXX, MUL1, AKT1, ACAA2, BAX, PF4, DAPK1, EDA2R, HIPK1, CAV1, ERP29, GABARAP, PRKRA, CASP8AP2, NBN, ATM, DDX3X, SIRT1, SH3RF1, SIAH2, ITGAV, CDKN1A, BMP5, SCG2, CD24, E2F1, PIK3R1, RPL11, SERINC3, WNT4, MARCHF7, DEDD, TRAF1, BLOC1S2, FSTL1, IL4, CREB3, POU4F2, MAEL, ITPR1, PMAIP1, TNFRSF10C, AVP, PINK1, TRIM39, ATP2A1, FAS, GNAI2, RACK1, FGFR1, BCAP31, GSDME, DDIT3, PRDX2, PRKCD, CD28, UNC5B, BAD, PDIA3, RPL26, CX3CL1, TRAF7, BOK, BNIP3L, BCL2A1, HGF, NFE2L2, IFNG, LRRK2, RPS6KB1, YWHAZ, FAIM, DDX5, GSKIP, SNAI2, OPA1, INHBA, BAG3, DAB2IP, BMF, CHCHD10, PML, NOX1, PDCD5, CASP8, YWHAE, GFRAL, FGFR3, NOS3, PIDD1, TIMM50, STYXL1, TXNDC12, DAPK2, STX4, PPP3CC, PTPN1, HDAC1, SORT1, PTPRC, NACC2, ZDHHC3, IFI27, TLR3, BDNF, TRADD, NR4A2, IL7, HERPUD1, S100A8, IL19, ACKR3, MOAP1, SRC, QARS1, RTL10, DDIT4, HINT1, AGTR2, DYRK2, SOD1, PDK2, PDX1, DNAJC10, HIC1, TNFSF10, TRAF2, IL6R, SELENOS, DDX47, GSTP1, DEPTOR, BAG6, FIGNL1, BECN1, KRT8, IL33, CRH, SGMS1, YWHAQ, FGF10, RBCK1, DAPL1, DNAJA1, MSX1, HNRNPK, TLR4, MSH2, STK24, TP73, NANOS3, IL1A, HSPB1, PRODH, BCL2L10, COL2A1, TMEM14A, P4HB, CUL2, EYA2, RPS27L, MNT, PPP1CA, PHIP, P2RX4, ADORA1, SKIL, PCGF2, IL20RA, XBP1, USP28, ATP2A3, DEDD2, ABL1, CTNNA1, MMP9, ACVR1, PPP2R1B, ACVR1B, BCL3, ITM2C, MYBBP1A, MUC1, IL12A, CRADD, APAF1, ING5, MAP2K5, RHOT2, ARL6IP5, HYAL2, URI1, S100A9, TMEM161A, HRAS, LCK, FGG, TNFRSF12A, NONO, UMOD, DNM1L, TNFAIP3, ERN1, STK25, PTTG1IP, GGCT, PTH, MAPK9, FIS1, SCN2A, MPV17L, EYA1, CIB1, CASP2, MAPK8, BCL2, TIMP3, MAPK8IP2, TERT, IFNB1, CLU, ING2, NME5, RPS7, CEBPB, GSK3A, BTK, WWOX, PIAS4, HIP1, PPIF, UBQLN1, CD27, G0S2, FYN, CTH, ERBB3, TP63, HYOU1, YWHAB, MLH1, AGT, P2RX7, PEA15, LGALS12, PSME3, TYROBP, RB1CC1, PPP1R13B, EP300, CFLAR, KDM1A, NCK1, SCRT2, PTPMT1, HTT, CD38, SFPQ, BAK1, KITLG, SHISA5, NOL3, HRK, SYVN1, TMBIM1, GDNF, FGB, ARRB2, TNFRSF25, CD74, GSK3B, BRSK2, PRELID1, ENO1, CASP3, YBX3, TICAM1, NHERF1, MAGEA3, DPF2, PARP1, CDIP1, MKNK2, TMBIM6, GZMB, IFI16, CCK, VNN1, FHIT, PARP2, MLLT11, SENP1, COA8, NGF, PYCARD, IFI6, E2F2, FXN, STK3, NFATC4, SRPX, CD5, RNF183, SFRP1, SSTR3, TGFB2, UBE4B, NKX3-1, HIF1A, CSNK2A1, BID, BCL2L11, FAM162A, MAPK7, HTRA2, PPM1F, HSPA1B, ZNF205, SMAD3, PSEN1, GPER1, POU4F1, TFDP2, FASTK, UACA, MAPK8IP1, IFI27L1, THBS1, IGF1, AEN, FBH1, PLAUR, RNF34, PLEKHF1, INHBB, PRKN, DELE1, BNIP3, DBH, BCL2L12, EYA4, PTPN2, TNFRSF1A, ARHGEF2, APPL1, NUPR1, BBC3, ATF4, TMEM102, CUL4A, ZSWIM2, HMOX1, BRCA1, MIF, EIF2AK3, BRCA2, BIK, SP100, PTGIS, HSPA1A, TPD52L1, TNFRSF1B, SFRP2

Column: 41598_2025_5480_MOESM2_ESM.xlsx-Table_S1-Unnamed_1
Genes (51): GZMB, TP63, CASP4, HMGB1, IRF2, GSDMC, TNF, ELANE, PJVK, CHMP4B, CASP8, GSDMA, NLRP3, CYCS, NLRP2, NOD1, CHMP7, IL18, TIRAP, AIM2, CHMP4A, NLRP6, BAX, CHMP2A, NOD2, CASP5, CHMP6, CHMP4C, IL6, IL1A, GPX4, NLRC4, CASP9, SCAF11, PYCARD, TP53, GSDMB, NLRP1, PRKACA, NLRP7, CASP6, IL1B, GSDMD, CASP3, CASP1, IRF1, BAK1, CHMP2B, PLCG1, GSDME, CHMP3

Column: 41598_2025_5480_MOESM2_ESM.xlsx-Table_S1-Unnamed_2
Genes (87): LPCAT3, ACSL4, MT1G, ACACA, CYBB, VDAC3, GPX4, G6PD, HSPB1, PRNP, EMC2, FTL, ACSL3, SAT1, ACSL1, TFRC, NQO1, GLS2, PTGS2, ACO1, ALOX15, ATP5MC3, ALOX12, SLC3A2, ALOX5, CBS, NCOA4, RPL8, FADS2, FDFT1, AIFM2, NOX1, ACSL5, GCLM, AKR1C1, CISD1, CRYAB, MAP1LC3A, SAT2, NFS1, FANCD2, MAP1LC3B, FTMT, FTH1, PEBP1, PROM2, GSS, HSBP1, IREB2, SLC40A1, SLC7A11, DPP4, SLC1A5, PCBP2, PCBP1, CHAC1, PGD, AKR1C2, GOT1, TP53, CD44, CP, MAP1LC3C, ZEB1, ATG7, SLC39A14, ABCC1, BACH1, STEAP3, CARS1, ACSF2, VDAC2, OTUB1, AKR1C3, HMGCR, SLC11A2, NFE2L2, SQLE, PHKG2, HMOX1, SLC39A8, TF, KEAP1, ACSL6, ATG5, GCLC, CS

Column: 41598_2025_5480_MOESM2_ESM.xlsx-Table_S1-Unnamed_3
Genes (365): PRKAG3, UBA5, MAP3K7, SH3GLB1, HSP90AA1, GPSM1, ATP6V1B1, SREBF1, USP33, BCL2, MTCL1, DEPP1, PIP4K2C, POLDIP2, FTL, ERCC4, TRIM6, FOXK2, CTSA, ATP6V0E2, PTPN22, NRBP2, SLC38A9, MTCL2, MTMR4, CLN3, PINK1, IKBKG, TLK2, MTCL3, FEZ1, MEFV, DDRGK1, SEC22B, ATG101, KDM4A, FYCO1, TBC1D14, ATP6V1E2, PIK3C2A, TICAM1, DCN, ATF6, SESN3, EXOC1, ATP6V1C1, RNF152, KLHL22, ATP6V1G2, BECN1, SNCA, ATP6V1C2, SNX5, LAMTOR4, PIK3R2, MT3, FZD5, KIF25, TRIM38, TMEM150B, TRIML2, EEF1A1, CDK5, TBC1D25, LAMTOR2, PRKACA, RMC1, SPTLC2, GOLGA2, PAFAH1B2, PIP4K2A, WIPI2, ATP6V1G1, LZTS1, SUPT5H, RASIP1, RETREG3, SNRNP70, CDK5R1, ATG5, SYNPO2, LARP1, UFC1, BNIP3, MAP1LC3C, CAPN1, NCOA4, LRSAM1, MFN2, PRKD1, MTMR3, ELAPOR1, NLRP6, TAB3, RPTOR, RAB3GAP2, HTT, DDIT3, DAPK1, TMEM150A, ATP6V1E1, TRIM68, IFI16, AUP1, ATG14, RNF41, ABL2, BAG3, SCFD1, FOXO3, LRRK2, RRAGD, TRIM22, TMEM39B, ATP6V0A1, HERC1, DAP, EIF2AK4, TP53INP2, HTR2B, DAPK3, VDAC1, GATA4, HIF1A, TRIM27, LAMP3, SMG1, HSPA8, FOXO1, NPRL2, PRKAA1, BMF, RAB8A, TBK1, SCOC, UFM1, TSC1, ATP6V1A, USP36, PIK3CB, SNX32, CAMKK2, RNF5, EXOC4, STK11, IL10RA, RHEB, ERN1, LAMTOR3, EIF4G1, IL4, PRKN, STING1, PSAP, AMBRA1, WDR24, ATP6V0E1, GSK3B, ATM, BNIP3L, MAPK3, HGF, HUWE1, PRKAG2, HAX1, CLU, LGALS8, STBD1, PRKAB1, KAT5, CHMP4B, EIF4G2, ZMPSTE24, TRIM34, RIPK2, PIP4K2B, CAPNS1, SIRT2, PIK3C3, IRGM, TPCN2, WASHC1, TAB2, KAT8, UBQLN2, WDR81, TIGAR, LAMTOR5, PHF23, UBQLN4, TRIM13, UCHL1, TFEB, FEZ2, ATP6V0C, ATP6V0D2, NPC1, GFAP, ATP13A2, BOK, SIRT1, TRIM21, PARK7, NOD2, CDC37, ATG13, PLK3, TOMM7, EXOC8, ADRA1A, ATP6V0D1, NEDD4, MTMR9, RAB7A, ATP6V0A2, RETREG1, WDFY3, USP30, C9orf72, GSK3A, SVIP, CSNK2A2, TMEM150C, VPS26B, TRIM8, RB1CC1, FBXL2, EP300, CTTN, CHMP4A, MAPT, PRKAG1, PLK2, NUPR1, LAMP1, DRAM1, SH3BP4, WAC, ATP6V0B, VPS13C, SNX6, UFL1, DAPK2, HMOX1, MAPK8, HTRA2, ZKSCAN3, EEF1A2, SESN1, MTOR, GPR137, OSBPL7, HDAC6, ABL1, USP13, FOXK1, RUBCN, HSPB8, IL10, ATG2A, LEPR, TRIML1, RUFY4, ADRB2, NOD1, ATP6V1D, SREBF2, MCL1, TRIM5, ATP6V1H, MFSD8, GAPDH, SMCR8, ROCK1, RALB, LACRT, MID2, TSPO, GNAI3, UVRAG, VPS35, CASP3, TRIM65, USP10, WDR41, BAD, IFNG, MTDH, RRAGC, ACER2, TRIB3, PHB2, SQSTM1, LEP, FBXW7, DEPDC5, RAB3GAP1, KEAP1, RAB39B, GPR137B, ULK1, ATP6V1B2, PIM2, PJVK, CISD2, TREM2, VPS26A, PYCARD, TMEM59, STAT3, TPCN1, TSC2, CLEC16A, ORMDL3, HMGB1, TP53, DHRSX, ZC3H12A, KDR, MET, TRIM14, EXOC7, DAPL1, KLHL3, AKT1, FBXO7, TEX264, BCL2L11, PLEKHF1, PRKAB2, ATG7, PRKAA2, RRAGB, ITPR1, DRAM2, TP53INP1, TMEM39A, CASP1, QSOX1, OPTN, HSPB1, VPS13D, WDR6, GBA1, MAP1LC3B, RRAGA, CALCOCO2, FLCN, SPTLC1, SESN2, DNM1L, MTMR8, EPM2A, MAP1LC3A, MAPK15, ATG2B, PIK3CA, LAMP2, MLST8, MTM1, FTH1, STUB1, LAMTOR1, UBQLN1, CPTP

Column: 41598_2025_5480_MOESM2_ESM.xlsx-Table_S1-Unnamed_4
Genes (94): IFNGR1, PPID, HSP90AA1, TRAF2, STAT1, TNF, CYLD, RNF31, CFLAR, STAT4, USP21, IL1B, CAMK2B, TNFRSF10A, TNFSF10, STAT2, FAF1, IFNGR2, IFNAR1, CHMP7, CHMP2A, IFNAR2, TRAF5, RIPK3, GLUD2, CASP8, TNFRSF10B, PPIA, RIPK1, CHMP6, BAX, FAS, CAPN2, JAK1, TYK2, JAK3, RBCK1, TNFAIP3, PYCARD, MAPK8, SMPD1, IFNG, CHMP5, FADD, FTL, XIAP, TICAM1, NLRP3, TRADD, AIFM1, VDAC3, FASLG, BIRC3, PGAM5, IL1A, ZBP1, JAK2, STAT6, ALOX15, MLKL, CHMP4A, DNM1L, TNFRSF1A, BCL2, VDAC2, EIF2AK2, GLUD1, PLA2G4A, IRF9, IFNB1, STAT5A, TLR4, STAT5B, BIRC2, TLR3, SPATA2, FTH1, CHMP1A, CHMP2B, HMGB1, CHMP4B, SHARPIN, CAPN1, CHMP4C, CASP1, IL33, PARP1, VDAC1, STAT3, SQSTM1, BID, CYBB, TRPM7, VPS4A

Column: 41598_2025_5480_MOESM2_ESM.xlsx-Table_S1-Unnamed_5
Genes (14): LIPT1, MTF1, CDKN2A, FDX1, PDHA1, DLAT, GLS, ATP7B, SLC31A1, GCSH, PDHB, LIAS, DLD, ATP7A

Column: 41598_2025_5480_MOESM2_ESM.xlsx-Table_S1-Unnamed_6
Genes (6): OGG1, HSPA1A, RNF146, MIF, AIFM1, ADPRS

Column: 41598_2025_5480_MOESM2_ESM.xlsx-Table_S1-Unnamed_7
Genes (12): CYBB, CDH1, MYH14, ATG5, UVRAG, RNF146, RHOA, CTNNA1, ATG7, CDC42, RUBCN, BECN1

Column: 41598_2025_5480_MOESM2_ESM.xlsx-Table_S1-Unnamed_8
Genes (7): MPO, CAMP, PADI4, SLC8A1, ELANE, MIA, MMP1

Column: 41598_2025_5480_MOESM2_ESM.xlsx-Table_S1-Unnamed_9
Genes (219): PTGDS, MANBA, AP3S1, IL13, HYAL1, NPC1, ATP6V0A2, CLNK, SPAG9, SLC17A5, CD63, IL13RA2, AP1S3, SNAPIN, HGSNAT, AP3D1, LGMN, FERRY3, PSAP, CD164, BLOC1S1, CLN5, CTSH, LAMTOR1, CTSD, AP1S1, NDEL1, VPS4A, ENTPD4, TMEM106B, SMPD1, GGA1, VPS33A, LAT2, CLTB, PIP4K2A, MILR1, S100A13, HDAC6, PSAPL1, LRRK2, SYK, MAP6, SQSTM1, NCOA4, FLCN, SNAP23, CTSK, AP4S1, AP3M1, AP1M1, BTK, DNASE2B, ATP6V0D1, SPHK2, AP1S2, ZFYVE16, SNX16, UNC13D, TSLIG3A, CBL, SLC11A2, MT3, ARL8B, CPLX2, HPS6, IL4, VAMP7, SNX4, ATP6AP1, ACP5, RAB3A, SYTL4, PDPK1, MFSD8, CTSW, CLU, AP1M2, ABCA2, CTSZ, VPS33B, LYN, BORCS5, MRGPRX2, RAB34, HMOX1, FOXF1, NAPSA, SGSH, ARF1, STXBP1, LIPA, ATP6V0A1, LAMP3, DNASE2, TCIRG1, CTSF, CTSV, SORT1, AP1B1, CD68, AP4B1, LAT, CTSE, GAA, PIP4K2B, GM2A, PTGDR, BLK, AGA, PLEKHM2, NAGPA, HSPA8, FTH1, AP4E1, PIP4P1, GNS, PIK3CD, GATA2, BORCS6, IL4R, SORL1, IDUA, CTSO, AP3B1, PPT1, TFEB, GBA1, PIK3CG, PPT2, BLOC1S2, GGA3, CLTC, VAMP8, ARSA, ATP6V0D2, FGR, ATP13A2, RAB7A, LAPTM5, CLTCL1, GGA2, GUSB, ADGRE2, CD84, NR4A3, NEDD4, NEU1, GNPTAB, CLN3, PLA2G3, ABCB9, ATP6V1H, RAC2, ATP6V0B, GCC2, FTL, FER, NAGLU, AP3S2, KIT, HEXA, MYH9, HGS, NAGA, PIK3C3, LAMP2, CTSC, ASAH1, CTSS, AP3B2, GAB2, KXD1, ARSB, RUBCNL, CD300A, ACP2, LAPTM4B, LGALS9, AP4M1, ATP10B, MAP1LC3A, GLA, GLB1, CTNS, HEXB, FES, SLC11A1, PLEKHM1, AP1G1, NPC2, PLA2G15, M6PR, ATP6V0A4, STXBP2, IGF2R, CHGA, ARSG, SCARB2, LAMP1, CTSA, ATP6V0C, LAPTM4A, MCOLN1, AP3M2, CLTA, CTSL, CTSB, GNPTG, SUMF1, FUCA1, KIF1B, GALC, DEF8, MAN2B1, TPP1, IDS, CTSG, GALNS

Column: 41598_2025_5480_MOESM2_ESM.xlsx-Table_S1-Unnamed_10
Genes (6): NFKB1, RELA, CHUK, CA9, IKBKG, IKBKB

Column: 41598_2025_5480_MOESM2_ESM.xlsx-Table_S2-Table_S2_Log2FC_and_P_values_for_PCD_genes_in_TARGET-OS_versus_normal_tissue
Genes (1186): MOAP1, TRAF5, PSME3, CD3E, PPT2, TFDP1, FGF10, AUP1, LCK, MTMR9, PRODH, NCOA4, ATP6V0D2, DAPK3, GSKIP, ACSL6, ATP6V0E2, MAPK15, WAC, PRKAG3, ERN1, STAT4, SP100, ATP6V1H, GSDMB, AP3M1, BLOC1S2, CDIP1, POLDIP2, ULK1, BAD, JMY, KLHL3, PPP1R15A, POU4F2, GOLGA2, MAPK8, SREBF2, MFN2, TAB3, IL13RA2, DNASE2, VDAC2, LPCAT3, HSPB1, POLB, AKR1C3, AP1S2, IL12A, DAPL1, AP1S1, GNAI2, GHITM, GCLC, RPS3, IFI6, SGMS1, TMEM150C, HIPK1, PARK7, FEZ2, PLK2, ACSL4, NME5, DLAT, PF4, FEM1B, ABL2, ERCC6, GAB2, TEX264, YWHAH, ANXA6, PAFAH1B2, ACKR3, CTSA, BAX, CTSH, ALOX15, GSDMC, FADS2, BORCS5, CPTP, DNAJA1, BRSK2, PARP2, CAV1, LAMP2, ING5, CD14, HIC1, HEXB, TP63, RNF183, CASP5, CISD2, TOPORS, P2RX4, TFEB, LIPA, HGS, TAF9B, PPT1, CBL, MTMR4, PHKG2, NDEL1, SMPD1, BDKRB2, HSBP1, MT3, INHBA, FGA, SGPP1, SH3BP4, GFRAL, ATP6V0E1, DRAM2, E2F1, TMBIM6, SFN, PTGIS, ERBB3, M6PR, PTGDS, CUL5, ATG13, MPV17L, SYTL4, SERINC3, SOD2, GNPTAB, CDC42, CASP8AP2, KITLG, SMCR8, NHERF1, SYK, HSPA1B, ACO1, RET, AP1M2, CTSO, GSK3A, MAPK9, HMGCR, CASP12, HDAC1, FAS, TCF7L2, SMG1, BIRC2, GDNF, HDAC6, TF, PADI4, YWHAE, TRIM34, DBH, FTL, LAPTM4A, BCL2A1, CD27, SOD1, PIK3CB, XBP1, PIK3R2, GNAI3, ZNF205, SUPT5H, ACSL1, ABCA2, WDR6, CTH, FHIT, IL10RA, CHMP5, AIRE, USP36, IL19, MAPT, EIF2AK3, LAMP3, SESN3, TGFB2, EDA2R, UMOD, TM2D1, KAT5, USP10, ZMYND11, CTSG, ATP6V1C1, NPC1, ATP6V1B2, MAEL, AP4S1, TLR4, GCSH, PIK3CD, ACACA, PIP4K2B, NAGLU, CASP2, DIABLO, BCL2L1, USP21, IL6, TBC1D14, HTRA2, S100A8, ERP29, GATA2, MPO, CX3CL1, KRT18, GPR137, PHB2, CASP8, PIK3CG, CASP10, MILR1, ITPR1, SH3RF1, MANBA, AKT1, SNAI2, ARSG, ENTPD4, WDFY3, TERT, CYBB, TSC1, CHMP4B, GZMB, UVRAG, CHGA, NAGPA, HSPA8, MYH9, BRCA2, MTF1, PPM1F, CLEC16A, VPS26A, ADGRE2, TMEM14A, NDUFS3, SRPX, LAMTOR1, PELI3, RAB3GAP1, DEF8, FAIM2, ATP6V0B, PTEN, MAP1LC3A, FGG, TMEM39B, C9orf72, JAK2, PRELID1, SMAD3, MTMR8, CEBPB, PRKDC, TYK2, CASP1, CXCL12, JUN, CUL4A, OPTN, FOXF1, ATP6AP1, PRKAB1, TICAM1, CLNK, EEF1A1, MIF, AR, RRAGD, AP1B1, CD44, EXOC1, ATM, RELA, AP1G1, SPTLC2, TRIM65, HINT1, DHRSX, PTPN2, PPP1CA, IL2, AP4M1, NDUFA13, VPS26B, NMT1, FGB, EPHA2, PPIA, STYXL1, DEDD, ATP6V0A2, MIA, RNF146, HYAL2, PRKACA, IKBKE, PTGDR, LACRT, EYA4, MKNK2, CAPNS1, DLD, AP3B2, PSEN1, TPD52L1, UBQLN2, TNFRSF12A, UBE2K, TFDP2, ACSF2, PTH, TIMP3, PIH1D1, PTPMT1, ATG14, ATP6V1C2, KLHL22, FADD, PCBP1, RRP8, PSAP, ATP7A, IFNGR2, MAN2B1, SLC7A11, RIPK2, FUCA1, RUFY4, RPL8, NFKB1, KAT8, IL13, YWHAQ, PPIF, ACER2, RRAGC, PPP3R1, ING2, MLKL, RAB34, CTSF, ZSWIM2, UFL1, MAPK8IP2, PDCD5, CD74, VNN1, SNX5, DIDO1, CHMP4A, CUL1, NFATC4, VAMP7, NRBP2, IREB2, BECN1, STBD1, TNFSF12, PLSCR3, CTSL, PDHB, NOD1, DNM1L, EP300, STRADB, SKIL, LRSAM1, MAPK3, IKBKB, MMP9, RUBCN, KRT8, TLK2, CD24, AGA, TNFRSF10A, PPP2R1B, TMEM150A, ATP6V1E2, MTCL2, VPS35, FTMT, NOD2, FTH1, PLCG1, STAT5A, WASHC1, BCLAF1, CS, SLC25A5, CTSV, IRF1, NCK2, TMC8, LAMP1, SLC11A2, TGFB1, JAK3, GOT1, PEBP1, STXBP2, RPS27L, DEDD2, ATP6V0C, GBA1, PHLDA3, MTM1, SAT1, IL1B, SAT2, SFRP2, GLS, ORMDL3, HUWE1, EMC2, MUL1, KIF1B, TNFRSF10C, CD164, STAT1, DDIT4, SLC11A1, TRIM39, EXOC8, RBCK1, ACP2, AMBRA1, G0S2, DAP, NAPSA, PTTG1IP, THBS1, PAK5, CD84, IL6R, CSNK2A2, TRIM22, SLC17A5, CD28, NONO, KXD1, TGFBR1, CA9, PDIA3, TNFRSF1A, PLA2G3, SLC39A8, IFI27L2, EYA1, GLUD1, ZNF385B, TFRC, CISD1, GRINA, SPAG9, CTSS, BID, CYLD, RPS7, TPP1, NACC2, HAX1, ADRB2, SLC38A9, PINK1, TNFAIP3, ASAH1, WNT4, NOL3, PLAUR, STEAP3, DYRK2, LYN, STAT2, GGA1, SNAPIN, ATP6V1G1, LAPTM5, ATP10B, NLRP7, NFS1, WDR35, HGF, GSK3B, GM2A, NOG, PIK3CA, FERRY3, ZMPSTE24, RFFL, TRIML2, DAPK2, CDC37, GGCT, PDCD6, NLE1, BCL2, NCK1, NEDD4, GSDMD, CTNS, CTTN, SNW1, PDK2, PIK3C3, USP33, BCL2L11, MYBBP1A, GALC, DNASE2B, CHMP6, PLEKHM1, NOS3, SGPL1, MFSD8, IVNS1ABP, SORL1, WDR24, CLTCL1, UFC1, HTT, ATP6V1D, LGALS8, KDM4A, LGALS9, PRKCD, CDKN2D, GABARAP, MRGPRX2, ZC3H12A, DDRGK1, CDK5R1, WWOX, HIPK2, SENP1, CTNNA1, GLS2, PRKAA1, ATP6V1B1, ZFYVE16, AIFM2, CRYAB, NBN, PCBP2, ELANE, GAA, NAGA, BMP4, AP4B1, CD70, STK25, KIF25, PLK3, DNAJC10, S100A9, APAF1, CDK5, TNFRSF10B, ATP2A3, FAM162A, NGF, RUBCNL, NOC2L, HYAL1, NLRC4, GPX4, RACK1, RHOT1, CAPN2, SLC35F6, IGF2R, EYA2, GPSM1, SIAH2, PRKRA, ERN2, TP53BP2, SNX6, AATF, PRKAG2, IL18, TMEM59, YWHAG, RPL11, USP28, NLRP6, IFI27, CP, HIF1A, PPP3CC, GCC2, PIP4K2C, MFF, STUB1, SIVA1, MSX1, CTSK, IL10, PDX1, FER, SESN1, PIAS4, RAB39B, TNFRSF25, SERPINE1, KDM1A, BAG3, DDX5, BCL2L12, NOX1, ABCB9, WDR41, GLB1, TCIRG1, PTPN1, YWHAB, LAMTOR5, XIAP, MLLT11, FAF1, CPLX2, BLK, TXNDC12, LGMN, NKX3-1, TPCN2, CD63, TAB2, HRK, APPL1, BNIP3, ERCC4, ATP6V1G2, FGFR1, FIGNL1, CSF2, FASLG, TRIM13, INS, GSDMA, TLR3, BAG6, ATG5, FEZ1, QSOX1, UBA5, LIPT1, BCL2L10, DCC, EEF1A2, PSMD10, DEPDC5, MTMR3, SCRT2, VPS13C, STK3, ZEB1, LIAS, CUL3, INHBB, LGALS12, SCFD1, UBB, MAGEA3, TREM2, IGF1, BNIP3L, KIT, BCAP31, CTSZ, SIRT1, HSPB8, ZC3HC1, SSTR3, KEAP1, ZNF622, DAXX, BDNF, PLEKHM2, LAMTOR4, AP3S1, SELENOS, PRKAB2, GGA3, CLU, GPR137B, PGD, FBXW7, NR4A2, AGT, PMAIP1, BAG5, PCGF2, CDKN1A, RTKN2, BIRC6, BBC3, PHIP, UFM1, ATF4, PIM2, EYA3, IDS, TRIM32, UNC5B, FZD5, ATP2A1, ADORA1, TIRAP, LAT, FIS1, RNF152, ATP6V1A, PAWR, SVIP, PDK1, CASP3, MAP1LC3C, TRAP1, CLN3, MNT, ADRA1A, ARRB2, PRKCA, TRIM14, MAP1LC3B, FYCO1, SQSTM1, SLC1A5, INCA1, SIAH1, P4HB, RAB7A, MSH2, IFNB1, CASP6, FGFR3, HMOX1, NEU1, ENO1, FDFT1, TFPT, STAT3, STAT5B, SNRNP70, RHOA, ARSB, ZBP1, MID2, MT1G, CHCHD10, GSTP1, TP53, RIPK1, CYP1B1, BIK, IFNG, TP53INP2, PDCD10, YAP1, FYN, TMEM39A, EXOC7, LZTS1, MCOLN1, AP3M2, AVP, PROM2, P2RX7, PIK3R1, CTSD, GATA4, AIM2, ELL3, SESN2, OGG1, RPL26, HERC1, AP1S3, RHEB, PRKD1, PGAM5, ZDHHC3, PIP4K2A, TSPO, RAF1, IRF2, CDH1, MAP6, MEFV, PTPN22, TAF9, TOMM7, SNAP23, ITGA6, BCL2L2, PLA2G15, HEXA, GNS, ZNF385A, MTDH, GNPTG, TP73, CHMP3, LEP, PRDX2, GALNS, GGA2, SCN2A, PPP1R13B, LAT2, RB1CC1, TRAF2, HGSNAT, MELK, TRPM7, TRIM27, EPM2A, UBE4B, CTSB, TBC1D25, HMGB2, CAPN1, MTCL1, G6PD, VDAC1, TRAF7, WDR81, NUPR1, AP3B1, ITGAV, CD5, PERP, ARHGEF2, TMEM102, FNIP2, CTSC, ASAH2, RNF186, ACSL5, GCLM, BAK1, AP1M1, MAP2K5, UBQLN4, IRGM, EIF2AK4, PIDD1, CAAP1, FOXO1, MLH1, MET, CASP4, FBXO7, ATF3, CHUK, SHARPIN, ALOX5, GUSB, AP3D1, ICAM1, FOXK1, ATG2B, STK4, IL4R, SCG2, PDHA1, CD300A, MAP3K5, TRIM8, CYCS, SPHK2, CALCOCO2, TMEM150B, MAPK8IP1, FGR, TYROBP, NQO1, TP53INP1, CTSE, HIP1, NR4A3, SCARB2, CD38, SHH, LARP1, ARL8B, TMEM161A, SUMF1, SORT1, TMEM109, SRC, SH3GLB1, USP47, CCAR2, TBK1, SNX16, ACP5, DDIT3, HYOU1, ARF1, VPS13D, RAB8A, AP3S2, CLTB, EIF2AK2, ERO1A, BCL10, IL7, PRNP, ATP7B, TIGAR, MTCL3, TRIAP1, SPATA2, MAPK7, PIK3C2A, DRAM1, TNFSF10, PLEKHF1, CUL2, AGTR2, PRKAA2, FAIM, SCAF11, CLTA, CASP9, PTPRC, E2F2, ALOX12, IFNGR1, SNX32, SGSH, DAB2IP, BOK, CHMP2A, ATG7, LAPTM4B, ITPRIP, SLC3A2, HPS6, S100A13, YBX3, VDAC3, YWHAZ, SQLE, AKR1C2, CHMP4C, IFI16, ATF6, CREB3L1, TNF, PPID, AP4E1, BTK, HERPUD1, IRF9, CD68, IFI27L1, BIRC3, HMGB1, DDX47, FBXL2, RAB3A, LEPR, COL2A1, SNAI1, NPC2, TRIM21, MTOR, CX3CR1, LRRK2, HIP1R, TRADD, TMEM117, ACVR1, EIF4G2, ATP6V0A4, FANCD2, RPTOR, IL33, IFNAR1, FES, PSAPL1, HSP90AA1, RAC2, ATG2A, SPTLC1, CLN5, TRAF1, OSBPL7, SELENOK, BMPR1B, CFLAR, SLC31A1, TPT1, URI1, DDX3X, MCL1, ABL1, OTUB1, FXN, EIF4G1, ATG101, UBQLN1, BMP5, GLUD2, TRIM6, UNC13D, CREB3, PARP1, CBS, TRIM5, NLRP1, ACSL3, TRIML1, MDM2, TRIM38, SEC22B, CCK, SLC39A14, HRAS, GPER1, PEA15, BLOC1S1, ARMC10, CIB1, BACH1, PRKAG1, ITM2C, TPCN1, RNF34, STX4, VPS33A, EXOC4, DAPK1, PPARD, CAMP, FOXK2, OPA1, IKBKG, WIPI2, PML, GLA, AKR1C1, PDPK1, SNCA, LY96, SLC40A1, SNX4, USP30, STK11, UCHL1, IFNAR2, TRIM68, CAMKK2, LAMTOR2, LGALS3, IL20RA, FOXO3, ROCK1, IDUA, RNF31, ARSA, NPRL2, USP13, ATP6V0A1, BCL2L14, FDX1, TRIB3, FASTK, GAPDH, TIMM50, SST, SYVN1, FZD9, RPS6KB1, TICAM2, ATP6V0D1, DAP3, DPF2, IL1A, MLST8, ACVR1B, NANOS3, CTSW, RASIP1, AIFM1, PAK2, IL4, CRIP1, LTBR, CSNK2A1, VAMP8, MAP3K7, ABCC1, ATP13A2, ARL6IP5, RALB, STXBP1, RRAGB, DCN, DEPTOR, UACA, ATP6V1E1, RRAGA, TNFRSF1B, CHMP7, MMP1, HSPA1A, HNRNPK, LAMTOR3, PTGS2, SYNPO2, POU4F1, NLRP2, MAZ, NFE2L2, SREBF1, MSH6, GPX1, SIRT2, RNF41, PLAGL2, MYH14, STAT6, CHAC1, PHF23, ACAA2, CDKN2A, SFPQ, ITGAM, TSC2, HTR2B, ZKSCAN3, CHEK2, CHMP2B, TMBIM1, EPO, TSLIG3A, SHISA5, JAK1, SFRP1, RAB3GAP2, CRH, GSS, BRCA1, RIPK3, GFAP, SCOC, CRADD, RB1, RNF5, GATA1, KDR, MADD, AEN, BCL3, RHOT2, VPS4A, NLRP3, TMEM106B, CLTC, DPP4, STK24, MUC1, BORCS6, NGFR, PYCARD, BMF, FLCN, VPS33B, DDIAS

Column: 41598_2025_5480_MOESM2_ESM.xlsx-Table_S3-Table_S3_Log2FC_and_P_values_for_PCD-DEGs_in_TARGET-OS_versus_normal_tissue
Genes (265): DAP, SLC1A5, GM2A, GOT1, EIF2AK2, AKR1C3, PINK1, PRKAB2, PDK2, SQLE, G0S2, GABARAP, CDKN2A, PIK3R2, CD84, MSH2, EPHA2, CLN3, GCSH, EPM2A, AIM2, IL13RA2, PDCD6, DPP4, COL2A1, FGFR1, VPS4A, S100A8, AP1S1, PMAIP1, PPIA, CHMP4C, PRDX2, SLC31A1, PTGDS, PPT1, TGFB1, CDK5, E2F1, ULK1, ITM2C, TMEM150B, BLOC1S1, CHEK2, CTSZ, RAB34, LY96, CS, ADRB2, PTPMT1, SNAP23, ARSB, FANCD2, SLC7A11, PLAUR, RRAGD, NOL3, MMP9, NR4A3, ACAA2, YBX3, RAB8A, THBS1, CUL4A, TP63, YWHAQ, BMP4, CYP1B1, NEDD4, FYCO1, GNAI3, VDAC1, NPC2, NUPR1, TRIM14, SNAI1, SFN, LAMP3, HYOU1, CD14, GLB1, RTKN2, SNAI2, SRPX, GPR137B, LRRK2, DAPL1, PRKAA2, SESN1, CLTB, PRKAG3, PTPN22, FOXO3, TPD52L1, FGFR3, ACP5, CD28, GAPDH, ACSL1, FBXL2, S100A9, CA9, ZNF385B, NHERF1, PTPRC, IL6R, GNAI2, SIRT2, HSPB1, SQSTM1, PLSCR3, TCIRG1, ENO1, VPS33B, FOXO1, C9orf72, ELL3, ARHGEF2, EYA4, MFN2, IFNAR2, NDUFA13, TFEB, PRODH, CYBB, SUMF1, CBS, TLR3, CD300A, RIPK2, CASP4, RNF31, GFAP, CD70, STRADB, IKBKE, SYK, SYNPO2, CTSC, CFLAR, RAF1, GHITM, G6PD, RUFY4, BRCA1, MMP1, SLC25A5, PTGIS, PDIA3, CTSS, DEPTOR, IDS, SMG1, IRF9, DAPK1, ATP6V0D2, MAPT, GSDMC, RUBCNL, ATP6V0C, IL33, P2RX4, MYH14, DIABLO, EDA2R, MT1G, TREM2, AKR1C1, BNIP3, LAPTM5, CHMP4A, DLAT, PIP4K2A, CRIP1, BCL10, TYROBP, CLTCL1, LGALS9, TRIB3, SPTLC1, GALNS, CREB3L1, CASP8, KIF1B, MTCL2, MSX1, MELK, CD24, PDHB, RPL26, IFI27L2, ADGRE2, TICAM2, CP, PLEKHF1, CASP2, TMEM150A, NGF, MILR1, LAPTM4A, SHISA5, RAC2, UACA, CD68, IFI16, FADS2, CHCHD10, CHAC1, GDNF, INHBA, BRCA2, STK25, USP13, PRELID1, ATP2A1, JAK3, E2F2, TPT1, IL7, CD38, CTSK, GPSM1, HIF1A, PPP3CC, STBD1, PIK3CG, BTK, AKR1C2, SRC, S100A13, LAT, MPV17L, DAPK2, PCBP1, IL1B, AP3S2, FAIM, AP1S3, GUSB, HSPB8, FYN, EEF1A2, DDIAS, TRIM34, SLC39A8, UNC5B, LZTS1, MPO, MKNK2, ATP6V0A1, OPTN, CRYAB, LYN, ACSL6, SOD2, AR, USP47, ATP6V1A, IFI6, STAT5B, LIPA, TMEM14A, GBA1, MAGEA3, BAG3

Column: 41598_2025_5480_MOESM2_ESM.xlsx-Table_S6-Table_S6_Hazard_Ratio_HR_95_Confidence_Interval_CI_and_p-values_for_each_PCD-DEG_with_p-values_less_than_0_1_in_the_GSE21257_database
Genes (34): CTSS, S100A8, FOXO3, BRCA1, GHITM, DLAT, GALNS, GNAI3, ARSB, IFI16, HSPB1, SESN1, JAK3, SLC1A5, VDAC1, AP3S2, PLAUR, HSPB8, FADS2, GOT1, EIF2AK2, SYK, NPC2, CHMP4C, ACSL1, PLEKHF1, SUMF1, FAIM, IL1B, BRCA2, CLTCL1, TPT1, MSH2, GFAP
